Paper: PMC10973190
Gene lists read by software from the paper's tables and supplementary files (Rummagene). Names were converted to human gene symbols, whatever the organism studied; row order is not kept.

Column: mmc1.docx-1-GENE_NAME
Genes (193): ABCB1, ABCG2, ABL1, ABL2, ACHE, ACLY, ADORA1, ADORA2A, ADORA3, ADRA2A, AGTR1, AGTR2, AHR, AKR1B1, AKR1B10, AKR1C3, ALOX12, ALOX15, ALOX15B, ALOX5, ALPI, ALPL, AMY2A, APEX1, APP, AR, ARG1, ATP1A1, AURKB, AXL, BRD4, CA1, CA12, CA14, CA2, CA4, CA7, CA9, CBR1, CBR4, CCNB1, CCNC, CDC25B, CDK1, CDK2, CDK5R1, CDK6, CELF2, CES1, CES2, CHRM5, CISD1, CNR1, COMT, CRYAA, CRYAB, CSNK2A1, CSNK2A3, CYP17A1, CYP19A1, CYP1A1, CYP1A2, CYP1B1, CYP3A4, CYP51A1, DHCR24, DPP4, DRD1, EGFR, ELANE, ELAVL3, ESR1, ESR2, F10, F12, F2, F3, FAAH, FABP1, FABP2, FABP3, FABP4, FABP5, FFAR1, FFAR4, FGF1, FGF2, FLT3, FUT7, GABBR1, GALNT2, GLO1, GPBAR1, GPR183, GPR84, GRIN2A, GRIN2B, GRIN2C, GRIN2D, GSK3B, HDAC1, HDAC10, HDAC2, HDAC3, HDAC4, HDAC5, HDAC6, HDAC8, HDAC9, HGF, HMGCR, HPD, HSD11B1, HSD17B1, HSD17B2, HSP90AB1, IGF1R, IL2, IP6K2, ITGAV, KDM1A, KDR, LGALS4, LSS, LTB4R2, MAOA, MAOB, MECR, MET, MGLL, MKNK1, MKNK2, MMP1, MMP12, MMP13, MMP2, MMP9, NEU1, NOX4, NR1H2, NR1H3, NR1I2, NR1I3, NT5E, OSBP2, OSBPL2, PDE5A, PIK3CG, PIM1, PKM, PLA2G2A, PPARA, PPARD, PSIP1, PSMB5, PTPN1, PTPN2, PTPN7, PTPRC, PTPRS, RELA, RORC, RPS6KA3, SCD, SENP1, SHBG, SI, SLC16A1, SLC22A11, SLC22A6, SLCO1B1, SLCO1B3, SLCO2B1, SLCO3A1, SNCA, SREBF2, SYN1, TERT, TLR4, TNF, TNKS, TNKS2, TOP1, TOP2A, TRPC5, TRPV1, TRPV2, TST, TTR, TYR, VEGFA, XDH, YES1
